Paper: PMC9499175
Source: Rummagene, which extracts columns of genes from supplementary tables. Genes are given as human symbols even where the study used another organism, and not in the table's order.

Column: fgene-13-925786.nxml--Protein
Caption: gene divergence fell below genome-wide average and non-coding genes trended above average (Figure 2; **Tables 2**)  Between mitotype divergence in proteins in threespine stickleback (Gasterosteus aculeatus), excluding ambiguous sitesND1ND2ND3ND4ND4LND5ND6CytBCOICOIICOIIIATPase6ATPase8
Genes (12): MT-ND5 MT-ND1 MT-CO2 MT-ATP8 MT-ND4L MT-ND3 MT-ND2 MT-CO1 MT-ATP6 MT-CO3 MT-ND6 MT-ND4
